Paper: PMC11036227
Source: Rummagene, which extracts columns of genes from supplementary tables. Genes are given as human symbols even where the study used another organism, and not in the table's order.

Column: IJNS-10-00028.nxml-Table_1-Gene; IJNS-10-00028.nxml-Table_3-Genes
Genes (10): MMAA DBT PAH CPT2 ACADS ACADM SLC22A5 SLC25A13 MMACHC ACAD8
